Paper: PMC10838729
Source: Rummagene, which extracts columns of genes from supplementary tables. Genes are given as human symbols even where the study used another organism, and not in the table's order.

Column: mmc1.pdf-4-Unnamed_0
Genes (23): E2F3, AGO1, E2F1, DROSHA, NR0B2, AGO2, IGF1R, EPHB6, BDNF, PARN, NF2, IL17A, SSB, BRD2, ETS2, LATS2, AR, INSR, DICER1, REST, E2F2, DGCR8, MTDH
